Gene lists read by software from the paper's tables and supplementary files (Rummagene). Names were converted to human gene symbols, whatever the organism studied; row order is not kept.

Genes (28): PIGT, AKR1C2, LPIN1, ASNS, P4HA1, HCCS, NME1, AKR1C3, PLOD2, HMGCS1, OAT, L3HYPDH, LPCAT2, PDHX, SMS, CBR3, UQCRFS1, AKR1B1, ACADSB, GANAB, ACAT2, SDHD, EBP, ME1, ADSL, HMOX1, DHODH, NNMT
Column: cancers-17-01469.nxml-Table_2-Gene_Names

Paper: PMC12070999
